Paper: PMC13602225 (part 8 of 14)
Source: Rummagene, which extracts columns of genes from supplementary tables. Genes are given as human symbols even where the study used another organism, and not in the table's order.

Column: mmc6.xlsx-Sheet1-Table_33_EC_cells_3_MDA5946T_-_24_h_control_vs_poly_I_C
Genes (34): ABHD16A ACTG1 AMPD2 ARPP19 ATP5MC2 ATP5ME BASP1 BCOR C19orf53 C2orf68 CCDC50 CD68 CD99 FLYWCH2 GRSF1 H1-10 H2AJ HEPACAM2 HNRNPDL HTATSF1 IDI1 MCF2L NONO OTUB1 PHF6 PKDCC PPDPF SERPINF2 SPCS1 SPEG TCF25 WDFY3 XBP1 ZFAND1

Column: mmc6.xlsx-Sheet1-Table_34_EC_cells_3_MDA5946T_-_48_h_control_vs_poly_I_C
Genes (213): ACBD3 ADD1 AGPAT1 ALG13 ANXA5 ARAF ARL2 ASCC3 ATP5IF1 ATP5MG ATRNL1 BASP1 BBLN BRI3 BRWD1 BSG C12orf57 C12orf75 C1QL1 C21orf58 CALM3 CASD1 CD47 CD68 CD99 CDK5R2 CFLAR CHD2 CHGB CHLSN CHMP3 CHMP4B CLU COPB2 COX8A CST3 CTSD CUTA DAP DDX17 DMTN DOP1A DRAP1 DYNLL2 DYNLRB1 ECHS1 EEF1G EEF2 EGR1 EID1 EIF1 EIF2S3 EIF3L EIF4EBP2 EMC10 ERLEC1 ERO1A EVA1B FAM222A FAM3C FOS FTH1 FTL FURIN G3BP2 GABARAP GCG GCNT1 GOLM1 GOSR2 GPX4 GRN H1-0 H1-10 H1-2 HAGH HDGF HNRNPA0 HNRNPC HOPX HSP90AA1 HSPA1B HSPA8 HUWE1 IDH1 IFI6 IGFBP5 INS INSM1 ITM2C IWS1 JAZF1 JUN JUND KCTD12 LAMP1 LAMTOR1 LARP1 LGALS3BP LRPAP1 LUC7L2 LUC7L3 MAFB MAGEH1 MAML3 MAP3K4 MAP7D1 MARCHF6 MARCKS MARCKSL1 MBD5 MDK MEAK7 MICAL1 MID1IP1 MIF MPRIP MT-ATP6 MT-CO1 MT-ND3 MT-ND4 MTMR3 MXD4 MYEF2 MYO18A NCOR1 NDUFA10 NEFM NONO NOP53 NPC2 NR2F1 OAS1 OGA OTUD5 PANK3 PCBD1 PCNX2 PCSK1N PFN1 PHYKPL PINK1 PITPNA PKIB PPDPF PPP1R1A PPP1R9B PPP6R1 PRDX2 PREPL PSME4 PSPC1 PTMS PTOV1 RAB13 RABGGTB RBFOX2 REEP5 RHBDD2 RIC3 RIMBP2 RNASEK RNF187 RNH1 RTL8C RTN4RL2 S100A11 S100A6 SCARB1 SEC11C SELENON SENP6 SERTM2 SF3B5 SHC1 SKIC3 SLC16A9 SOX4 SPINT2 SRF SSBP4 SST STK24 STMN2 TBL1XR1 TCEAL8 TCERG1 TIAL1 TLE5 TM9SF3 TMEM33 TMSB10 TMSB4X TRAPPC9 TRIP12 TTC14 TTR TUBB2B UBXN6 UFM1 USF2 VAT1 VIL1 VPS13B VTN WDR26 WSB1 WSB2 YWHAE ZFHX3 ZFP36L2 ZNF160 ZRANB2

Column: mmc6.xlsx-Sheet1-Table_35_EC_cells_3_MDA5946T_-_24_h_control_vs_CVB3
Genes (118): AGPAT1 AMPD2 ANXA7 ARHGAP35 ARL2 ARMCX3 ARRDC3 ARRDC4 ATP1A1 ATP5IF1 ATP5MC2 ATP6V1A BASP1 BCOR BRD4 BSG C19orf53 C1QL1 C2orf68 CAPNS1 CBFA2T2 CBX6 CD99 CLTB CMTM6 CNPY3 COX8A CST3 CYP51A1 DENND2A DMTN DPH3 DSG2 DYNLRB1 EIF1 EIF2S3 EIF4EBP2 ENPP2 ENSA ERLEC1 ESD FAM32A FDFT1 FH FTH1 FUS GABARAP GNAQ H2AJ HACD3 HMGCR HNRNPH2 HSD17B10 HSP90B1 HSPA1B HTATSF1 INSM1 ITM2B LAPTM4B MACF1 MAL2 MANEAL MAP7D1 MARCKSL1 MCFD2 MCRIP1 MID1IP1 MORF4L2 MPC2 MSMO1 MT-ND5 MXD4 NDUFB9 NOP53 NRAS PARP6 PDHB POLR1D PPDPF PPP1R1A PREPL PRPF8 PTMS PTPRF RAB15 RABGGTB RAE1 RCN1 RMND5A S100A11 SC5D SDC2 SEC24D SENP6 SERPINF2 SLC25A1 SLC25A4 SOX4 STT3A TBL1XR1 TCF25 TM9SF3 TMED5 TMED7 TMEM183A TMSB10 TOLLIP TUBA1B TULP4 TXNIP TXNRD1 UBE2D3 UBE2E2 WDR83OS XBP1 YWHAE ZNF358 ZNF841

Column: mmc6.xlsx-Sheet1-Table_36_EC_cells_3_MDA5946T_-_48_h_control_vs_CVB3
Genes (1110): ABAT ABCA1 ABCA3 ABCD3 ABHD13 ACADVL ACAP3 ACE ACIN1 ACSF2 ACSL3 ACTR10 ACTR1B ACVR1 ADAMTS2 ADAR ADGRG1 ADGRL1 ADNP AFF4 AGFG1 AGPAT1 AHR AKAP11 AKIRIN1 ALCAM ALG13 ALPK3 AMPD2 ANAPC5 ANGEL1 ANKFY1 ANKRD10 ANKRD11 ANKRD12 ANKRD28 ANKRD50 ANKS1B ANKS4B ANKZF1 AP3B1 AP3B2 AP5M1 APBB3 APLP1 APOOL APP ARF1 ARF4 ARFGAP1 ARGLU1 ARHGAP35 ARHGAP5 ARID1B ARID3A ARL1 ARL5B ARLN ARMCX2 ARMCX3 ARPP19 ARRDC1 ARRDC3 ARRDC4 ARSA ARVCF ASAH1 ASCL1 ATF4 ATF7IP ATOSA ATP11B ATP1B1 ATP2A2 ATP2A3 ATP2B1 ATP6AP1 ATP6V0B ATP6V1A ATP6V1B2 ATP6V1E1 ATP6V1G1 ATP6V1H ATP9A ATXN2 ATXN7L3B BACE1 BAG5 BAHD1 BAZ2B BBLN BCAP31 BCCIP BCL9L BDP1 BEX4 BHLHE41 BIRC6 BLCAP BMF BMI1 BMPR1A BNIP3L BRD3 BRWD3 BSG BTAF1 BTBD1 BTBD7 BTG1 BUD31 C18orf32 C1GALT1 C1GALT1C1 C1QL1 C21orf58 C3orf38 C5orf24 C6orf62 CACNA1H CADM4 CADPS CALB2 CALM1 CALY CAMK2N1 CAMSAP3 CAND1 CARMIL3 CARNMT1 CASZ1 CBFA2T2 CBFB CBX6 CCDC12 CCDC186 CCDC57 CCDC92 CCNG1 CCNG2 CCNI CCNL1 CCNL2 CCS CCSER2 CD46 CD59 CD63 CD99L2 CDC42BPA CDC42EP3 CDC42SE2 CDK16 CDK5RAP3 CDS2 CEBPG CELF2 CELF3 CENATAC CEP164 CEP350 CERT1 CFL1 CFL2 CGN CHCHD2 CHD9 CHGA CHGB CHMP1B CHPF2 CIC CIRBP CISD1 CKB CLDN12 CLDN7 CLINT1 CLK1 CLN6 CLN8 CLSTN3 CLTB CMTM4 CMTM6 CMTR2 CNBP CNGA4 COPE COPG1 COX20 CPD CPEB2 CPEB4 CPNE1 CPNE3 CRCP CREB3L2 CREBRF CREBZF CRIPT CRK CRKL CRMP1 CRYBA2 CSNK1G1 CST3 CSTF2T CUL3 CUL4B CYB5R3 CYBC1 CYP51A1 CYSTM1 DACH1 DAG1 DALRD3 DAP DBN1 DBNL DCAF8 DCTN1 DCUN1D3 DDR1 DDX1 DDX17 DDX3X DDX5 DDX6 DEGS1 DENND4B DENND4C DGKH DHX36 DHX9 DICER1 DIPK2A DISP3 DMTF1 DMTN DMXL1 DNAJA1 DNAJA2 DNAJC10 DNAJC3 DNM2 DNTTIP2 DOCK6 DPH3 DR1 DRAP1 DSG2 DST DSTN DUSP15 DVL2 DVL3 DYNC2I1 DYNLL2 DYNLRB1 DYRK1A DYRK2 EDEM3 EEF1A2 EEF1G EGR1 EHMT1 EID1 EIF1 EIF1B EIF2AK2 EIF2S3 EIF3J EIF4A1 EIF4G2 ELAPOR1 ELF1 ELF2 ELF3 ELK4 ELMO1 ELOVL5 EMC10 EMC7 ENO2 ENOPH1 EP300 EPB41L1 EPB41L3 EPHX1 EPHX2 ERO1A ERRFI1 ESD EVL EXOC4 EXOC8 EXT1 F10 FAM168B FAM193B FAM199X FAM234A FAM32A FAM3C FAM50A FAR1 FASTK FASTKD5 FBLN7 FBRSL1 FBXL3 FBXO11 FBXO30 FBXW4 FCGRT FDFT1 FEM1B FEM1C FH FKBP10 FLCN FLYWCH2 FMR1 FNDC3B FNTA FOXO3 FOXP1 FOXP4 FSD1L FTH1 FXR2 FXYD6 FZD3 FZR1 GAA GABRB3 GALNS GCG GCNT2 GDF15 GFPT1 GID8 GINM1 GIPC1 GLI4 GLIS3 GLYCTK GMFB GNA13 GNAI1 GNAI3 GNAO1 GNAQ GNB1 GNB2 GNG10 GNG2 GNL3L GOLGA2 GOLGA3 GOLGA8B GOLM1 GOLM2 GP1BB GPBP1 GPC1 GPI GPRC5C GPRIN3 GPX4 GRIPAP1 GRK2 GRN GSE1 GSK3B GSPT2 GSTM3 GTF3C1 GTF3C6 H1-0 H1-10 H1-2 H2AJ HACD2 HACD3 HACL2 HAPSTR1 HBP1 HBS1L HDAC1 HDAC10 HDLBP HELZ HEXIM1 HGSNAT HID1 HIP1R HMGCR HMGCS1 HNRNPA0 HNRNPA2B1 HNRNPD HNRNPH2 HNRNPK HNRNPU HNRNPUL1 HOOK1 HOPX HS6ST3 HSD17B14 HSP90AA1 HSP90B1 HSPA1B HSPA4L HSPA9 HSPD1 HTATSF1 IARS2 ID2 IDH2 IER2 IFI6 IGFBP2 IGFBP5 IGSF1 IKBKB IKBKG IKZF5 INO80D INPPL1 INSIG1 INTS3 IPO9 IQSEC1 IRF2BP2 IRF2BPL IRF3 IRF6 ISG20L2 ITCH ITM2B ITM2C ITPKC JUN JUNB JUND KAT2A KAT6A KBTBD2 KCNH6 KCNJ6 KCNK17 KCTD12 KDELR1 KIAA0586 KIAA1958 KIF1B KIF3A KIF3C KIF5C KIFC2 KLC1 KLF10 KLF12 KLF6 KLHL15 KLHL24 KMT2A KMT2C KMT2E KMT5B KPNA1 KPNA3 KPNA6 KRABD2 KXD1 LAMP2 LAMTOR4 LAPTM4B LARP4 LATS1 LDLR LEMD2 LENG8 LEPROTL1 LIG4 LIN7C LLGL2 LMAN2 LMBRD1 LMX1A LMX1B LNX2 LPCAT1 LPGAT1 LRCH2 LRIG1 LRPAP1 LRPPRC LRRC58 LRRC8D LRRN2 LSAMP LTAP1 LUC7L LUC7L2 LUC7L3 LYSMD3 MAB21L4 MACF1 MAF MAGED1 MAL2 MAN1A1 MANEAL MANF MAP1B MAP1LC3B MAP2K2 MAP3K12 MAP3K13 MAP3K2 MAP4K4 MAP7 MAP7D1 MAPK10 MAPK1IP1L MAPK6 MAPKAPK2 MAPRE3 MAT2A MBOAT2 MCF2L MCFD2 MCL1 MCRIP1 MDM2 MDM4 MED13 MED25 METAP2 MEX3C MFAP4 MICOS10 MIER3 MINDY2 MKLN1 MKNK2 MLYCD MMP24OS MOAP1 MOB1B MORF4L2 MOV10 MPC1 MPC2 MSANTD4 MSL2 MSMO1 MTCL3 MTERF2 MTFR1L MTMR4 MTPAP MTSS1 MXD1 MYEF2 MYO18A NALF2 NAV1 NBEA NBEAL1 NCAM1 NCKAP1 NCOR2 NCSTN NDUFA2 NDUFA5 NDUFAB1 NDUFAF8 NDUFS1 NDUFV1 NECTIN1 NELFCD NEUROD1 NF1 NFASC NFAT5 NFATC3 NFE2L2 NFKBIA NHERF1 NINL NIPA1 NKX2-2 NKX6-1 NLK NME3 NMT1 NOP53 NR1D1 NR1D2 NR3C1 NRAS NRIP1 NSMCE3 NUCB1 NUCKS1 NUDC NUFIP2 NUMA1 NUS1 OBSL1 OCIAD1 OCLN ODC1 OFD1 OGA OGFR ONECUT2 OS9 OTUD4 OTULIN P4HTM PAFAH1B2 PALM2AKAP2 PANK3 PAWR PAX4 PBDC1 PBX1 PBX2 PBXIP1 PCBD1 PCDH1 PCDHB2 PCED1A PCGF3 PCLO PCMTD1 PCNT PCNX1 PCSK1 PCSK2 PDE3B PDHB PDP2 PDZD8 PEBP1 PERP PEX13 PFDN2 PGRMC2 PHF10 PHF2 PIGM PIK3R3 PILRB PITRM1 PLA2G12A PLAGL1 PLAGL2 PLD3 PLEKHA1 PLEKHA6 PLEKHB2 PLEKHF2 PLEKHG3 PLS3 PLXNB2 PMVK PNISR PNMA1 PNN PNRC1 PNRC2 POFUT2 POGZ POLM POLR2B POLR2H PPM1A PPP1R10 PPP1R15A PPP1R15B PPP1R1A PPP1R3B PPP2R2A PPP2R5E PPP3R1 PPP6C PREPL PRKACA PRNP PROC PROX1 PRRC2A PRTG PRUNE2 PRXL2A PSAP PSD PSD3 PSMC2 PSMD10 PSMD3 PSME4 PTEN PTGES2 PTMS PTPN12 PTPN3 PTPN6 PTPRN PTPRN2 PTPRS PTTG1IP PURB QDPR QPCT QPRT QTRT1 R3HDM2 R3HDM4 RAB10 RAB11A RAB11FIP1 RAB11FIP2 RAB14 RAB18 RAB33B RAB3IP RAB5A RABGGTB RABL6 RAD23A RALGPS1 RALGPS2 RAP2C RBAK RBBP7 RBM12 RBM12B RBM15B RBM23 RBMX RC3H1 RCAN3 RCN1 REPS1 RGMA RGMB RGS4 RHOB RHOU RICTOR RIMBP2 RLIM RMND5A RNF103 RNF113A RNF139 RNF150 RNF169 RO60 ROBO1 ROCK2 RORA RRAGD RSRP1 RTN4RL2 RUSF1 RYBP S100A10 S100A11 S100A13 S100A6 SALL1 SAMD8 SAP18 SAR1B SAT2 SBNO1 SC5D SCAMP5 SCARA3 SCARB1 SCARB2 SCCPDH SCFD1 SCG3 SCG5 SCGN SCN3A SCN3B SCRIB SDF4 SDK2 SDR39U1 SECISBP2 SELENOH SEMA6A SEPTIN5 SERINC1 SERINC2 SERPINF2 SERTAD2 SESN1 SESN3 SESTD1 SETD1B SEZ6 SEZ6L SEZ6L2 SF3B5 SFT2D2 SGCB SGCD SH3GLB1 SH3GLB2 SH3RF1 SHC2 SHISA5 SHTN1 SIAH1 SIL1 SIM1 SKIL SLAIN2 SLBP SLC18A1 SLC20A1 SLC22A17 SLC25A28 SLC25A4 SLC25A44 SLC29A4 SLC30A8 SLC35B1 SLC35G2 SLC35H1 SLC37A4 SLC38A10 SLC38A2 SLC39A9 SLC3A2 SLC43A2 SLC44A2 SLC5A9 SLC6A6 SLCO3A1 SMAD5 SMAD7 SMARCA5 SMCR8 SMIM10L1 SMIM15 SMOC1 SMS SNAPC3 SND1 SNRPN SNTG1 SNU13 SNX3 SNX6 SOAT1 SOCS4 SOCS5 SOCS6 SON SOS1 SOX5 SP1 SP3 SPACA6 SPEN SPG7 SPINT2 SPPL2A SPPL2B SPTBN2 SPTBN4 SPTY2D1 SQSTM1 SREBF2 SRP72 SRP9 SRPRA SRSF3 SRSF8 SS18L1 SSR2 SST STAT3 STAU1 STBD1 STK25 STK32A STMN2 STMP1 STT3A STT3B SUGP2 SUMF2 SV2A SYNJ2BP SYP SYT13 SYT14 SYT4 TAB2 TAB3 TACC2 TADA2B TAF13 TAF7 TAOK1 TBC1D15 TBC1D9B TBCC TBL1X TBL1XR1 TCEAL1 TCEAL4 TCEAL9 TENT5A THBS3 THOC2 TIA1 TIMCC TIMP1 TIPARP TLK1 TM7SF2 TM9SF3 TMED5 TMED7 TMEM106B TMEM130 TMEM167A TMEM175 TMEM181 TMEM183A TMEM33 TMEM37 TMEM50A TMEM59 TMPRSS6 TMSB10 TNIK TNPO2 TOB1 TOGARAM2 TOLLIP TOMM70 TOPORS TP53INP1 TPD52 TPGS1 TPH1 TPPP TPST1 TRAK1 TRAM1 TRAPPC3 TRAPPC8 TRAPPC9 TRIM13 TRIM14 TRIM26 TRIM27 TRIM8 TRPM4 TRPS1 TRPT1 TSC22D1 TSC22D2 TSLIG2 TSPAN13 TSPYL1 TTC14 TTC21B TTC8 TTLL3 TTYH3 TUFT1 TXNDC12 TXNIP TXNRD1 UBAP2L UBB UBE2B UBE2D3 UBE2J1 UBE2Q2 UBE3A UBL3 UBN2 UBQLN2 UBR5 UBTD2 UBXN6 UCHL1 UCP2 UFC1 UFM1 UGDH UHMK1 UNC119B UNC5A UNK UQCR10 USF2 USF3 USP24 USP47 USP53 USP9X UTP23 UTP3 UVSSA VAC14 VAMP2 VAMP3 VAMP8 VAPA VCPIP1 VEGFB VEZF1 VIL1 VIM VMP1 VPS13A VPS13C VPS52 VPS54 VPS8 VWA5B2 WASHC4 WASL WDR13 WDR26 WDR74 WEE1 WIZ WNK3 XIAP XPO1 YIPF3 YIPF4 YOD1 YPEL2 YPEL5 YTHDF2 YTHDF3 YWHAE ZBTB1 ZBTB10 ZBTB18 ZBTB2 ZBTB33 ZBTB34 ZBTB4 ZBTB48 ZC3HAV1 ZCCHC3 ZDHHC17 ZFAND2B ZFP36 ZFP36L2 ZFP91 ZGPAT ZKSCAN1 ZKSCAN8 ZMAT2 ZMYM2 ZMYM3 ZMYM5 ZMYND8 ZNF121 ZNF133 ZNF146 ZNF148 ZNF24 ZNF260 ZNF281 ZNF362 ZNF44 ZNF507 ZNF512B ZNF516 ZNF561 ZNF562 ZNF573 ZNF625 ZNF644 ZNF664 ZNF708 ZNF709 ZNF713 ZNF76 ZNF768 ZNF783 ZNF791 ZNF805 ZNF830 ZSCAN18 ZSCAN29

Column: mmc6.xlsx-Sheet1-Table_37_Stressed_EC_cells_1_MDA5946T_-_24_h_control_vs_IFNα
Genes (57): ADAR APOL2 APOL6 B2M BST2 CMPK2 DDX60 DDX60L DTX3L EEF2 EIF2AK2 EPCAM EPSTI1 HELZ2 HERC5 HERC6 IFI30 IFI35 IFI44 IFI6 IFIH1 IFIT1 IFIT3 IFIT5 IFITM3 IRF9 ISG15 LAP3 LGALS3BP LY6E MOV10 MX1 OAS1 OAS3 PARP10 PARP12 PARP14 PARP9 PLSCR1 PPM1K PRKD2 PSMB8 PSME1 RIGI RNF213 RSAD2 SCARB2 SHFL SP100 SP110 STAT1 TAP1 TAP2 TRIM14 UBE2L6 USF2 USP18

Column: mmc6.xlsx-Sheet1-Table_38_Stressed_EC_cells_1_MDA5946T_-_48_h_control_vs_IFNα
Genes (45): ACTG1 ADAR APOL2 APOL6 B2M BST2 CMPK2 DDX60 DDX60L DTX3L EEF2 EIF2AK2 EPSTI1 HELZ2 HERC5 HERC6 IFI6 IFIH1 IFIT1 IFIT3 IFIT5 IRF9 ISG15 LGALS3BP LY6E MAGED1 MX1 OAS1 OAS3 PARP12 PARP14 PARP9 PPM1K PSMB8 RIGI RNF213 RSAD2 SERPING1 SP100 SP110 STAT1 TAP1 TAP2 UBE2L6 USP18

Column: mmc6.xlsx-Sheet1-Table_42_Stressed_EC_cells_2_MDA5946T_-_24_h_control_vs_IFNα
Genes (23): B2M BST2 CMPK2 DTX3L EPSTI1 IFI6 IFIH1 IFIT1 IFIT3 ISG15 LY6E MX1 OAS1 OAS3 PARP9 RIGI RSAD2 SHFL STAT1 TAP1 TAP2 UBE2L6 USP18

Column: mmc6.xlsx-Sheet1-Table_43_Stressed_EC_cells_2_MDA5946T_-_48_h_control_vs_IFNα
Genes (26): APOL6 B2M BST2 CMPK2 EIF2AK2 EPSTI1 IFI35 IFI6 IFIH1 IFIT1 IFIT3 ISG15 LY6E MX1 OAS1 PARP14 PARP9 RIGI RSAD2 SP110 SRP9 STAT1 TAP1 TAP2 UBE2L6 USP18

Column: mmc6.xlsx-Sheet1-Table_44_Stressed_EC_cells_2_MDA5946T_-_24_h_control_vs_CVB3
Genes (52): AQP10 ARRDC3 ATP6AP1 BCKDHA BMP8B BSG BTG2 C1QL1 CD63 CHGB CPNE4 CST3 DGAT2 EGR1 FN1 FOS GAA GLA GM2A GPX4 GULP1 HPS1 HPS3 IER2 IGFBP2 IL17RC LAMTOR1 LRPAP1 MTUS1 NCSTN NR4A1 NR4A3 NUCKS1 NUDT14 P4HA2 PAFAH1B3 PCSK1N PIGT PKIB PLEKHF2 PPIC PTTG1IP R3HDM2 RBM23 RRBP1 SLC10A3 SP110 SPINT2 ST14 TBC1D16 TMEM219 XIAP

Column: mmc6.xlsx-Sheet1-Table_45_Stressed_EC_cells_2_MDA5946T_-_48_h_control_vs_CVB3
Genes (160): ABCB8 ABHD12 ACTB ADK AFF2 AMOTL1 APOA1 APP ARRDC3 ARSA ATG10 BCKDHA BDH2 BSG C11orf71 C1QL1 C6orf89 CACFD1 CCDC90B CCNI CD63 CDH1 CERCAM CHGB CHID1 CHRAC1 COMMD3 COMMD4 COPE CORO1C CPE CRADD CRELD2 CRKL CST3 DAPK1 DAZAP2 DCAF8 DHRS12 DIAPH2 DPH6 DYNLRB1 EGR2 ELAPOR1 ELOB EMC10 EOLA1 F10 FAM114A1 FAM234A FASTK FBLN7 FBXO2 FLYWCH2 FN1 FN3KRP FOXP1 FXYD6 GAP43 GFRA3 GLMP GM2A GPR141 GPX4 GRIK2 GRN H2AJ HEXB HTATIP2 HYAL2 IFT88 IFTAP IMMP2L KIAA0319L LAMB3 LMF1 LRP10 LRP4 LRPAP1 LRRC20 MAN2B2 MAP3K15 MBOAT7 MFGE8 MGMT MMP24OS NDEL1 NDUFV1 NFATC4 NLGN1 NMNAT2 NPNT NR4A1 NR4A2 NR4A3 NRXN3 NUDT5 ODC1 OGFOD3 OLFM2 OS9 OXTR P4HA2 PARM1 PCDH1 PCSK1N PDIA3 PEF1 PEX1 PEX14 PGAM1 PHF11 PIGH PLEKHF2 POGLUT1 PRCP PRG4 PSAP PSMB3 PTGR1 PTPRK PTPRN R3HDM2 RTN3 SAMD3 SAYSD1 SEMA3C SEMA5A SEMA6A SERPINE2 SGCD SGPP2 SLC1A4 SLC35H1 SLC38A4 SLC44A2 SLC6A17 SLC7A5 SNAP47 SNRPN SPINT2 STMN2 SUCLG1 TBC1D31 TCN2 TCTA THNSL2 TMEM219 TPST2 TRIP6 TSEN2 TSPAN33 TSPO TTC14 UACA UQCR11 VASP ZFP36L2 ZFP62 ZNF625

Column: mmc6.xlsx-Sheet1-Table_46_Endocrine_progenitors_MDA5946T_-_24_h_control_vs_IFNα
Genes (491): ABHD12 ABHD16A ACACA ACP2 ACTG1 ACVR1C ADAR ADGRL1 ADSL AGO2 AGPAT5 AGRN AHCY AHDC1 AKT3 ALKBH5 AMIGO2 ANKFY1 ANKH ANKRD17 ANXA6 AP1M1 AP2A1 AP3B1 APEH APLP1 APMAP APOL2 APOL6 ARFGEF3 ARL3 ARRDC3 ASXL1 ATP1B1 ATP5F1A ATP5F1D ATP6V0C ATRNL1 ATXN2 AURKAIP1 AZI2 B2M BAG1 BAG6 BCOR BET1L BICDL1 BLMH BLOC1S1 BMF BRD10 BRD2 BRPF3 BRWD3 BST2 C19orf12 C1QL1 C1orf122 C2orf68 CADPS CALD1 CAMLG CARM1 CBLN1 CBX5 CCDC124 CCDC28B CD59 CD63 CD68 CDC42BPB CDC50A CDCP1 CDKN1C CEACAM1 CEBPZOS CFL1 CHMP2A CHMP5 CIRBP CLCN3 CLCN7 CLIP3 CLTA CLTB CMPK2 CMTM4 CMTR1 CNBP CNP COL4A5 COMMD6 COPB1 COPG2 CPQ CREBL2 CRMP1 CTSL DCX DDB1 DDR1 DDX60 DDX60L DEDD DENND2A DHRS2 DHRS7 DIDO1 DLG1 DMAP1 DNAJA1 DNPEP DPYSL2 DSTN DTX3L DYNC1H1 DYNLT1 E2F4 ECE1 EEF1G EEF2 EIF2AK2 EIF3B EIF3L EIF4G3 ELF1 ELF2 ELK4 EMC10 ENO1 ENSA ENY2 EPB41L1 EPCAM EPSTI1 ERBB3 ERC1 FAM120AOS FAM20B FASTK FBRSL1 FBXO9 FBXW5 FDFT1 FIBP FLYWCH2 FNIP2 FSTL5 FUBP3 GABARAP GABRB3 GC GCHFR GNAQ GNAZ GOLGA3 GOSR2 GPC1 GPI GPR107 GPR173 GRINA GSPT2 GTPBP1 GTPBP2 GTPBP6 H1-0 H3-3A HBS1L HCFC1R1 HDAC1 HELZ2 HERC2 HERC5 HERC6 HEXA HIRA HM13 HNRNPAB HNRNPH2 HNRNPUL1 HSD17B14 HSP90B1 HSPA1B HSPA2 HSPD1 HTRA1 IFI27 IFI30 IFI35 IFI44 IFI44L IFI6 IFIH1 IFIT1 IFIT3 IFIT5 IFITM3 INTS3 IP6K1 IRF9 IRGQ ISG15 ITGAV ITM2B JAM3 JUNB KALRN KCNMA1 KDM3B KHSRP KIF3C KIF5C KLHDC10 KLHDC3 LAP3 LAPTM4A LATS1 LEMD2 LGALS3BP LGMN LIPA LRCH2 LRIG3 LRP3 LRRN2 LSM4 LY6E MANF MAP1B MAP1LC3A MAP2 MAP2K2 MAP6 MAPK8IP1 MAST3 MAVS MAX MCRIP1 MDK MED25 METRN METTL9 MICAL1 MIGA1 MLLT6 MMP24OS MOCS2 MOGS MOV10 MT-ATP6 MT-CO3 MT-CYB MT-ND3 MT-ND4 MT-ND5 MTA1 MTFR1L MTMR3 MUC3A MVB12B MX1 MYD88 MYG1 N4BP1 NAPA NBEA NCS1 NCSTN NDUFA11 NDUFA13 NDUFAF8 NDUFB10 NDUFB8 NDUFC2 NEK7 NETO1 NFE2L2 NKX2-2 NPDC1 NPEPPS NR3C1 NRXN1 NSA2 NSD1 NSMF NT5C3A NUCB2 NUDT3 NUTF2 OAS1 OAS3 OCLN OGFR PALM2AKAP2 PAPSS2 PARP12 PARP14 PARP9 PCBD1 PCDHA4 PCED1A PDHX PDIA3 PDIA6 PDXK PEG10 PHF12 PHPT1 PIN1 PKN1 PLA2G12A PLAGL1 PLCG1 PLSCR1 PML PMPCB PMVK PNPLA7 PNRC1 PPM1K PPP1R7 PPP2R3B PPP4R3A PRKACA PRKAR2A PRKD2 PRPF3 PRR12 PRRC2A PSD3 PSMB8 PSME1 PTPRS PTPRT QARS1 RAB15 RAB3B RAB3C RAB8A RABAC1 RABGAP1L RACK1 RALGDS RANBP9 RAVER1 REEP2 REEP5 RELL1 RETREG2 RFX3 RGL2 RGMA RGS4 RHOA RHOC RIGI RLIM RNASE4 RNF19B RNF213 RNH1 RSAD2 RUNDC3A S100A6 SAMHD1 SAT1 SC5D SCAF1 SCAMP2 SCARB2 SDR39U1 SEC24D SECISBP2 SESN3 SESTD1 SGSM3 SH3BGRL2 SH3BGRL3 SH3GLB1 SH3GLB2 SHC1 SHFL SHISA5 SIAH1 SLC12A7 SLC18A1 SLC25A3 SLC25A39 SLC35F5 SMAD3 SMAD5 SMIM32 SMIM7 SNRPN SOAT1 SOS2 SP100 SP110 SPATS2L SPTBN1 SRA1 SRCAP SRP54 SSRP1 ST6GAL1 STAT1 STAT2 STAT3 STIM1 STMN2 STRAP SYAP1 SYT13 TAP1 TAP2 TAPBP TBC1D15 TBL1X TBL1XR1 TDRD7 TENT5A TGFBR1 TIMM13 TLE1 TLK1 TMBIM1 TMEM245 TMEM50A TMEM59 TMEM63C TMSB10 TOMM20 TOMM34 TOMM7 TP53BP1 TRIM14 TRIM25 TRIM26 TRRAP TTC17 TTC3 TUBB2B TUBGCP2 TUT4 TXNDC11 TXNDC5 TXNIP TXNRD1 UBA52 UBA6 UBE2L6 UBE2O UBL3 UBXN1 UNC13A UNC13B UNC93B1 UQCRB USF2 USP18 USP25 VAMP8 VARS1 VAT1 VIM VMA22 VPS26B VPS28 VPS53 VPS54 VWA1 WASL WDFY1 WDFY3 WDR83OS XAB2 XIAP XKR7 XRN1 YBX1 YY1AP1 ZC3HAV1 ZDHHC2 ZFHX3 ZFTA ZNF362 ZNF410 ZNF580 ZNHIT1 ZNRF2

Column: mmc6.xlsx-Sheet1-Table_47_Endocrine_progenitors_MDA5946T_-_48_h_control_vs_IFNα
Genes (583): AAGAB ABHD12 ABI2 ABL1 ACE ACP2 ACTB ACTG1 ACVR1B ACYP2 ADA2 ADAR ADSL AGAP1 AGO2 AGRN AHCY AHCYL1 AIFM1 AKAP11 ALDH9A1 AMPD2 ANAPC16 ANK2 ANKFY1 ANKH ANKS1B AP2A1 AP2M1 APC APOL2 APOL6 APPL1 ARFGEF2 ARHGEF12 ARID3B ARID4B ARL15 ARL3 ARL6IP5 ARPC2 ARPP19 ASB1 ATOSA ATP11B ATP2A2 ATP2B4 ATP5F1D ATP5ME ATP6V0A1 ATP6V1A ATP6V1E1 ATP6V1H ATP9A ATP9B ATXN2 B2M B9D1 BAG1 BAHD1 BCAR3 BCL9L BET1L BIRC6 BLOC1S1 BRD7 BRPF3 BRWD3 BSN BST2 BTBD1 C19orf53 C21orf58 CALB2 CALD1 CALM1 CANX CARM1 CBLN1 CBX5 CCNI CCT6A CD24 CD74 CDKAL1 CEACAM1 CEBPG CFAP298 CGN CHD3 CHD6 CHM CHMP2A CHMP5 CIRBP CLASRP CLCN3 CLCN7 CLDN7 CLIP3 CLU CMPK2 CMTM4 CNP COL5A2 COX17 COX4I1 COX7A2 COX7A2L CPD CPNE3 CREBBP CSTB CTSL CUL3 DACH2 DCTN1 DCTN3 DCX DDB1 DDIT3 DDX60 DDX60L DHRS2 DHRSX DHX15 DHX9 DNAJA1 DNAJA3 DNAJC5 DNPEP DPYSL2 DST DSTN DTX3L DUS1L ECE1 ECHS1 ECI2 EEF1G EEF2 EGR1 EID1 EIF1 EIF2AK2 EIF2S3 EIF3B EIF3L EIF4A2 EIF4B EIF4E2 EIF4G2 ELAPOR2 ELAVL4 ELL2 ELOB ELOVL5 ENSA ENTPD6 EPN1 EPSTI1 ESD ESYT2 EVI5 EXOC6B FAM120A FAM222A FAM3C FASN FDFT1 FER FGF13 FGF14 FGFR4 FLCN FLNB FLYWCH2 FNBP1L FNBP4 FOS FSTL5 FUBP3 GABRB3 GBA1 GC GCHFR GDF11 GDF15 GDI1 GFPT1 GHITM GINM1 GLA GLIS3 GNAQ GNG10 GNG2 GNL3L GOLGA3 GOLM2 GPC1 GPHN GRK3 GRN GRSF1 GSK3A GSK3B GSTA4 GSTM3 GTF3C6 GTPBP1 GTPBP2 GUSB GYG2 H1-0 HBS1L HDAC8 HELZ2 HEPACAM2 HERC2 HERC6 HERPUD1 HIRA HMGCR HMGCS1 HNRNPUL1 HOOK3 HS2ST1 HSBP1 HSPA1B HSPA2 HSPH1 HTRA1 HUWE1 IDI1 IFI30 IFI35 IFI44 IFI6 IFIH1 IFIT1 IFIT3 IFIT5 IGF1R INS IREB2 IRF9 IRGQ ISCU ISG15 IST1 ITPR3 JUN KCNMA1 KCTD12 KDELR1 KDM6A KEAP1 KIF3A KIF5C KLHDC10 KLHDC3 KLHDC8B KPNA6 LAMB1 LAMTOR2 LAPTM4B LGALS3BP LGMN LMO4 LPGAT1 LRATD2 LRP1 LRP3 LRPAP1 LRRC47 LRRN2 LY6E MAF MAGED1 MAN2A1 MAP1B MAP1LC3A MAP2 MAP3K12 MAP3K4 MAPK4 MARCHF6 MAST3 MAX MCRIP1 MDK MEST METRN MGST3 MIA2 MICOS10 MLLT6 MNX1 MORC2 MOV10 MPC2 MSI2 MSN MT-ATP6 MT-CYB MT-ND3 MT-ND4L MT-ND5 MTA1 MTCH1 MTCL2 MTMR1 MUC3A MX1 MYD88 MYG1 MYH14 MYO1D N4BP1 NACC1 NAPA NBEA NDUFA13 NDUFA2 NDUFB5 NDUFB7 NDUFB8 NDUFC2 NDUFS1 NDUFV2 NECTIN3 NEDD8 NEMF NETO1 NEURL1 NOL4 NOP53 NRAS NRDC NRXN1 NSD1 NSMF NUCB2 NUDCD3 NUDT3 NUFIP2 OAS1 OAS3 OFD1 OGA OGFR OXA1L PAM PANK3 PAPSS2 PARP12 PARP14 PARP9 PBXIP1 PCDH1 PCMTD1 PCNT PCNX2 PCSK2 PDGFA PDIA6 PDZD8 PEBP1 PEG10 PERP PHF1 PHF10 PHPT1 PITPNA PITPNM1 PLA2G12A PLCB4 PLEKHA5 PLEKHG6 PLEKHM2 PLPP5 PLSCR1 PLXNC1 PML PNPLA7 PNRC1 POLDIP3 POLR2L PPM1A PPM1K PPP1R37 PRDX6 PREPL PRKAR1A PRKAR2A PRKD2 PRP4K PSD PSMB5 PSMB8 PSME1 PTPRD PTPRS PTPRT PUM2 PYGB QARS1 RAB21 RAB25 RAB3B RAB4A RAB8A RABAC1 RABGAP1 RABGGTB RACK1 RAVER1 RBM23 RBM3 RBM4 RBM5 RCAN2 RFX3 RGL2 RGL3 RGMA RHOA RIGI RNASE4 RNF130 RNF19B RNF213 ROCK1 RPRD1A RSAD2 RUNDC3A S100A13 S100A6 SAMHD1 SARAF SAT1 SCAMP2 SCCPDH SDC2 SDC4 SDR39U1 SEC11A SERBP1 SESTD1 SFT2D2 SGCB SGCD SGPL1 SGPP2 SGSM3 SH3GLB1 SHB SHFL SHISA5 SHTN1 SLC12A7 SLC16A9 SLC18A1 SLC25A3 SLC26A11 SLC35B1 SLC39A6 SLC6A6 SLC9D1 SMAD3 SMARCD2 SMG5 SMIM10L1 SMIM32 SMIM7 SNRPN SNX14 SOS2 SP100 SP110 SPATS2L SPCS1 SPECC1L SPEN SREBF2 SRP72 SRP9 SRSF5 SRSF9 ST18 STAT1 STAT2 STAT6 STK39 STMN2 STRAP SVBP SYNGAP1 SYNRG SYT13 SYT17 TACC1 TAP1 TAP2 TAPBP TASOR TCEAL1 TDRD7 TENM1 TEX2 THRAP3 TIMM13 TMCO1 TMEM130 TMEM132A TMEM14A TMEM167A TMEM181 TMEM185A TMEM219 TMEM245 TMEM63C TMOD2 TMSB4X TNRC6B TOM1L1 TOMM20 TOMM7 TRIM14 TRIM25 TRIM56 TSHZ1 TSHZ2 TSPAN3 TSPAN7 TSPYL1 TTC3 TUBA1B TUBGCP2 TXNIP UBA52 UBE2L6 UBE3C UBE4A UCP2 UFM1 UNC119B UNC50 UQCRB USP12 USP18 USP25 USP3 USP48 USP9X VAMP8 VIM VPS26C VPS36 VPS52 VPS53 VPS72 WASL WDFY1 WDFY3 WDR13 WDR83OS WIZ WNT4 XBP1 YBX1 ZBED1 ZC3H15 ZC3HAV1 ZFP36L2 ZFR ZMYND11 ZNF592 ZNF608 ZNF687 ZNF703 ZNHIT1

Column: mmc6.xlsx-Sheet1-Table_48_Endocrine_progenitors_MDA5946T_-_24_h_control_vs_poly_I_C
Genes (89): ABHD16A ACTG1 ACVR1B AKAP11 AMPD2 ANKFY1 ANKH AP1B1 APH1A ARHGEF12 ARMCX2 ARPP19 ATP5ME ATP6V1G1 BCOR C19orf53 C2orf68 CALD1 CARHSP1 CD81 CDC5L CIC CNPY3 COX20 DDX17 DHRS7 DNAJC5 EGR1 EIF3B EIF4B ENY2 FBXO9 FLYWCH2 FNIP2 GAD2 GRSF1 H1-10 HEPACAM2 HEXB HS2ST1 IDI1 ISCU ITM2B JUN LATS1 MAP7 MARCHF9 MBOAT7 MED25 MLLT3 MMP24OS MT-CO2 NAA60 NDUFC2 NIPBL NUTF2 OTUB1 PCDHA4 PDZD8 PHF10 PJA1 PNPLA2 PPDPF PRDX6 PRR12 PRRC2B PTPA PYGB RBM3 RERE RNASE4 SCARB1 SERPINF2 SH3BGRL3 SH3GLB1 SLC17A6 SLC35B1 SLC3A2 SOCS6 SPCS1 SRP9 SUB1 TACC2 TXNDC11 UBA52 WIPF2 XBP1 YIPF5 ZFAND1

Column: mmc6.xlsx-Sheet1-Table_49_Endocrine_progenitors_MDA5946T_-_48_h_control_vs_poly_I_C
Genes (225): ACVR1B ACYP2 ADSL AIFM1 AIG1 AKAP8L AP2M1 AP3B2 APC ARFGEF2 ARHGAP6 ARID5B ARL15 ASAH1 ATP6AP2 ATP6V1E1 BCR BIRC6 BMI1 BTG2 C21orf58 CDC16 CDC37 CFL1 CHMP4A CLASRP CLK1 CLTB CMTM4 CMTM6 CNOT12 CNP CRTC2 DDX17 DENND2B DGUOK DHCR24 DHRSX DMAP1 DNAJA1 DNAJC3 DNAJC5 DUSP1 ECHS1 EGR1 EIF1 EIF2S3 EIF4E2 ELAVL4 EPSTI1 FADS2 FAM168B FAM222A FBRSL1 FKBP1B FOS GAK GCG GCNT1 GHITM GLA GLIS3 GNAI1 GNL1 GOLM2 GOSR2 GPR107 GPR173 GTF2A2 GTF3C3 HNRNPC HSP90B1 HSPA1B HTRA1 HUWE1 HYAL2 ID2 IDUA IFI6 IFIT1 IFT57 INS IP6K2 IREB2 IRF9 ISCU ISG15 ITGAV ITM2B ITPKC ITPR3 IVNS1ABP IWS1 KCNJ6 KCTD12 KDM4B KHNYN KIAA0586 KLHDC10 LAMB1 LAMP2 LAPTM4A LEPROTL1 LIPA LRP1 LSM14A LY6E MAF MAFB MAGEH1 MAP1LC3A MAP1LC3B MAP3K12 MAP3K4 MAP9 MARCKSL1 MED13 MICAL1 MLLT6 MNX1 MOGS MPRIP MT-ATP6 MTA1 MYH14 NAT14 NDUFA11 NDUFV2 NECTIN3 NEMF NFAT5 NLRP2 NR2C2 NR2F6 NYNRIN OAS1 PARP9 PHACTR4 PITPNA PJA1 PLEKHA1 PNPLA7 PPM1A PPP6C PPT1 PRDX6 PREPL PRKACB PRP4K R3HDM4 RAB21 RAB8A RALGDS RBM42 RC3H2 RDH11 REEP5 RGL2 RGL3 RGP1 RNASE4 RNF220 ROCK1 RPRD1A RPTOR RRAGD SAMD12 SCARB1 SCCPDH SEC24D SECISBP2 SERPINF2 SETBP1 SH3GLB1 SH3PXD2A SHC1 SLC16A12 SLC16A9 SLC35B1 SLC6A6 SLCO3A1 SMIM7 SNRPN SNX13 SOS2 SRA1 SREBF2 SRP9 SST ST18 STAT1 STRN4 SYT17 SYT4 TARBP1 TASOR TBC1D16 TBL1XR1 TENM1 TMEM183A TNRC6A TNRC6B TOM1L1 TP53INP1 TPGS1 TRIM8 TSHZ2 TXNDC11 UBA52 UBE2L6 UBE4A UCKL1 UFM1 USP18 VHL VPS41 VPS53 VPS54 WASL WDR46 YIF1A ZBED1 ZFHX3 ZMYND8 ZNF703

Column: mmc6.xlsx-Sheet1-Table_50_Endocrine_progenitors_MDA5946T_-_24_h_control_vs_CVB3
Genes (171): AGPAT1 AHDC1 ALDH9A1 AMIGO2 AMPD2 ANKRD17 AP1S1 AP2A1 ARFGEF2 ARL3 ARL6IP5 ARMCX3 ARRDC3 ATP1B1 ATXN10 BCOR BEX5 BMPR2 BRD4 BTG1 C2orf68 CACNA1H CCNG1 CMTM6 CNPY3 COA3 COL5A2 COPB1 DDAH1 DECR1 DENND2A DHRS2 DHRS7 DNAJC3 DNAJC7 DPH3 DSG2 E2F4 EGR1 EIF2S3 EIF4B EIF4G2 ENSA ENY2 ESD FBLL1 FH FOS FUCA1 GAD2 GFPT1 GNAI1 GNAQ GNAZ GNL3L GPC1 GPR173 GRSF1 GSTM3 HIGD2A HNRNPD HNRNPH2 HS2ST1 HSPA1B IDI1 IFT57 IREB2 ISCU ITM2B JUN KDM4B KHSRP KLC1 KLHDC10 KLHDC8B KPNA4 KPNA6 KTN1 LAPTM4B LRP3 LRRN2 LSM4 LUC7L3 MAP3K12 MAPK6 MAST3 MCRIP1 MED25 MICOS10 MLLT3 MOB1B MPC2 MT-ND4L NDUFB9 NDUFS1 NDUFV3 NFASC NPDC1 NR3C1 NRAS PARP6 PBDC1 PCDH1 PCED1A PDXK PEBP1 PHF10 PKM PLEKHA5 PLXNA2 PNPLA7 POGZ POLR2L PRAF2 PRNP PRPF8 PRR12 PRRC2A PSAP PTPRD PTPRF RAB11A RAB5A RBM15B RBM3 RGL2 RIC3 RSRP1 SAT1 SC5D SCARB1 SCCPDH SDC2 SDR39U1 SEC24D SECISBP2 SEM1 SEPHS2 SERPINF2 SH3GLB1 SLC43A1 SMAD5 SNX3 SORBS2 SOS2 SRP54 SRP72 SSRP1 ST6GAL1 ST6GALNAC5 STT3B SUPT6H TBL1XR1 TIMMDC1 TMEM183A TMEM59 TRIM8 TTC14 TUBGCP2 TXNDC11 UBA52 USP24 VDAC3 VPS13B VPS41 WASF2 WDFY3 WDR83OS XBP1 ZBED1 ZNF24

Column: mmc6.xlsx-Sheet1-Table_51_Endocrine_progenitors_MDA5946T_-_48_h_control_vs_CVB3
Genes (872): AAGAB AASDHPPT ABCD3 ABHD16A ABL1 ABR ACAT1 ACE ACP2 ACTR10 ACTR1B ADAR ADGRG1 ADGRL1 AGAP1 AGPS AGRN AGT AHCY AHDC1 AIG1 AKT2 ALDH9A1 ALKBH5 AMACR AMFR AMPD2 ANAPC13 ANAPC5 ANGEL1 ANK2 ANKFY1 ANKH ANKLE2 ANKRD11 ANKRD13D ANKRD17 ANKRD52 ANKS1B AP1B1 AP1M1 AP2A1 AP3B1 AP3B2 APOOL ARF4 ARFGEF2 ARGLU1 ARHGEF7 ARID3B ARID5B ARL5B ARL6IP5 ARMCX3 ARNT2 ARRDC1 ARRDC3 ARRDC4 ARVCF ASAH1 ASPHD1 ATAD1 ATF6B ATG4B ATP1B1 ATP2A2 ATP2A3 ATP2B4 ATP5F1A ATP5F1D ATP5IF1 ATP5MC3 ATP6AP2 ATP8A1 ATP9A ATP9B AURKAIP1 B3GAT1 BACE1 BAG1 BAG6 BAZ2A BCAP31 BCL2L13 BCL9L BCR BEX5 BHLHE41 BIN1 BLOC1S1 BLOC1S2 BMI1 BRD3 BRPF3 BSG BSN BTG1 C1QL1 C1orf122 C21orf58 CACNA1D CACNA1H CACNA2D2 CADM4 CADPS CALB2 CALM1 CAND1 CAPZA2 CAPZB CARM1 CASP3 CASZ1 CBFA2T3 CBLN1 CCDC124 CCDC28B CCDC8 CCDC92 CCNG1 CCNG2 CCNI CCNL2 CCPG1 CD200 CDC16 CDC37 CDC42BPA CDC42BPB CDC42EP3 CDC42SE2 CDK16 CDK5RAP3 CDKAL1 CELF2 CELF3 CENPB CERT1 CFL1 CFL2 CFLAR CGGBP1 CHD3 CHD6 CHD9 CHMP5 CHPF CHPF2 CIC CIRBP CISD1 CKAP4 CLASRP CLCN7 CLDN7 CLK1 CLSTN1 CLSTN3 CLTB CMAS CMIP CMTM6 CMTM8 CNOT12 CNP CNPY3 COA3 COPS2 COPS5 COX6C CPD CPNE3 CPQ CREBZF CRMP1 CSRP1 CSTB CTSL CUL3 CUX1 CXXC4 CYB5A CYCS CYP51A1 CYRIB DACH1 DACH2 DCAF8 DCTN1 DDAH1 DDX17 DDX27 DEAF1 DEGS1 DENND2A DENND2B DHRS7 DHRSX DHX15 DHX36 DHX9 DIDO1 DIPK2A DISP3 DMTF1 DNAH14 DNAJA1 DNAJA2 DNAJC21 DNAJC3 DNTTIP2 DOK4 DPH3 DRAP1 DSG2 DUS1L DYNLRB1 DYNLT3 DYRK1A EDEM1 EGR1 EIF2AK2 EIF3J EIF4G3 EIF5B ELAPOR1 ELAVL4 ELF1 ELF2 ELF3 ELMO1 ELOB ENSA ENY2 EPB41L1 EPB41L3 EPCAM EPHX2 EPN1 EPS8L2 ERBB3 ERC1 ESD ESYT1 ETFA EVA1B EVI5 EVL EXOC5 EXOC6B FAM168A FAM234A FAR1 FARSA FASTK FAXDC2 FBRSL1 FBXL3 FEM1B FER FGF13 FGF14 FH FIBP FLCN FLYWCH2 FNTA FOXA2 FSTL5 FTL FXYD6 FYTTD1 FZR1 GAA GABRB3 GAD2 GAK GBA2 GCG GCN1 GDE1 GDF11 GDF15 GINM1 GIPC1 GLG1 GLIS3 GLYCTK GMFB GNAI1 GNAQ GNAZ GNB5 GNL3 GNL3L GOLGA3 GOLM2 GOSR2 GPC1 GPHN GPI GPR173 GPRASP1 GRIPAP1 GRN GSE1 GSPT2 GSTM3 GTF2A2 GTF3C3 GTPBP2 GTPBP6 GYG2 H2AJ HACD2 HADHB HBP1 HERC2 HERPUD1 HIGD1A HIGD2A HMGCS1 HNRNPH2 HNRNPK HNRNPUL1 HOOK1 HSBP1 HSPA1B HSPA2 HSPH1 HTRA1 HTT HUWE1 HYAL2 IARS2 ID2 IDI1 IDUA IER2 IFRD1 IFT57 IGF1R IGF2BP2 IGFBP5 INPPL1 INSIG1 INSM1 INTS3 IPO9 IQSEC1 IRGQ ITGAV ITM2C ITPK1 ITPR3 IVNS1ABP JAM3 JUN JUNB KALRN KCNH6 KCNJ3 KCNMA1 KCNT2 KDELR2 KDM1A KDM4B KDM4C KDM6A KHDRBS1 KHNYN KIAA0586 KIF12 KIF21A KIF3A KIF3C KIF5C KLF10 KLF6 KLHL15 KMT2E KPNA6 KRT18 KTN1 LAMP2 LAPTM4A LAPTM4B LARP4 LEMD2 LENG8 LEPROTL1 LGALS3BP LIN7C LLGL2 LMBRD1 LMNA LMX1A LRCH2 LRIG3 LRP1 LRP3 LRP5 LRPPRC LRRC42 LRRN2 LSM14B LUC7L3 LYSMD2 MAB21L4 MACROH2A1 MACROH2A2 MAML3 MAN2A2 MAP1LC3B MAP2K2 MAP2K4 MAP3K12 MAP3K13 MAPK10 MAPK1IP1L MAPK6 MAPK8IP1 MAPRE3 MARK2 MAST3 MAX MBOAT7 MCL1 MCRIP1 MDM2 MED10 MED12 MED13 METAP2 METTL9 MGRN1 MIB1 MICAL1 MICOS10 MIER1 MLLT6 MLST8 MMGT1 MMP15 MMP24OS MNX1 MOAP1 MOB1B MOGS MOSPD2 MPC2 MROH1 MSANTD4 MSMO1 MSN MTA1 MTCL2 MTFR1L MTPAP MVB12B MYH14 MYO18A NAA20 NAT14 NCAM1 NCS1 NCSTN NDUFAB1 NDUFAF8 NDUFS1 NDUFS4 NEDD8 NEURL1 NFASC NFAT5 NFKBIA NHERF1 NISCH NKTR NKX2-2 NLK NLRP2 NMD3 NME3 NOL4 NOL4L NOP53 NPDC1 NR1D1 NR2F1 NR2F6 NRAS NRXN1 NSMF NUCB2 NUFIP2 NUS1 NYNRIN OCLN ODC1 OFD1 OGA ORMDL1 PAFAH1B2 PARP6 PATJ PAWR PAX4 PAX6 PBDC1 PCBP4 PCDH1 PCDH17 PCED1A PCF11 PCGF3 PCNT PCNX2 PCSK1N PCSK2 PDCD4 PDE3B PDZD8 PHC1 PHF10 PHF12 PHF2 PIGS PITPNA PITPNM1 PJA1 PJA2 PKD2 PKN1 PLAA PLAGL1 PLCB4 PLEKHA1 PLEKHA5 PLEKHF2 PLPP5 PLXNA2 PLXNA3 PLXNB2 PMVK PNPLA2 PNPLA7 POGZ POLR2B POLR2H POR PPM1B PPP1R10 PPP1R15B PPP1R9A PPP2CA PPP2R2A PPP6C PPT1 PRDM4 PRKAA1 PRKACA PRPF3 PRPF40A PRR12 PRR14 PRRC2A PRRC2B PSD PSMB2 PSMB4 PSMC2 PSMD10 PSMD3 PTEN PTMS PTPN1 PTPRD PTPRK PTPRN PTPRS PTPRT PYGB QARS1 QDPR QRICH1 R3HDM4 RAB11A RAB11FIP3 RAB15 RAB18 RAB3GAP1 RAB4A RAB4B RAB5A RAB8A RABGAP1 RAD23A RALGDS RAVER1 RBBP7 RBL2 RBM23 RBM5 RBMX RC3H1 RCOR3 REEP2 RELL1 RFX6 RGL2 RGL3 RGMA RGS4 RIC3 RLIM RNF113A RNF115 RNF220 RNF5 RNF8 RNPS1 RPTOR RRAGD RRBP1 RSF1 RTN1 RTRAF RUNDC3A RUSF1 RXRA RYR1 S100A11 S100A13 S100A16 S100A6 SAMD12 SAR1B SAT1 SC5D SCAF1 SCARB1 SCARB2 SDC4 SDF4 SDHB SDR39U1 SEC24D SECISBP2 SEL1L SEM1 SEPTIN5 SERBP1 SERPINF2 SERPINI1 SERTAD2 SESN1 SESN3 SETD1B SF3B3 SFT2D2 SGCD SGPP2 SGSM3 SH3PXD2A SHB SHC1 SHTN1 SIAH1 SKIL SLAIN2 SLBP SLC16A12 SLC18A1 SLC22A17 SLC25A11 SLC25A3 SLC25A5 SLC26A11 SLC29A4 SLC35B1 SLC35H1 SLC38A10 SLC38A2 SLC43A1 SLC44A2 SLC6A6 SLC7A1 SLCO3A1 SLITRK1 SMAD3 SMAD5 SMAP2 SMARCA5 SMIM7 SNRPN SNX13 SNX14 SNX19 SNX3 SNX4 SOAT1 SORBS2 SOS2 SPEN SPIRE2 SPPL2A SPPL2B SPTBN1 SPTSSB SPTY2D1 SRA1 SRCAP SREBF2 SRP19 SRP54 SRP72 SRSF5 SSU72 ST18 STAT3 STK39 STOML2 STRN4 STT3A STT3B SUCO SUGP2 SUGT1 SURF4 SV2A SYNJ2 SYP SYT13 SYT17 SYT4 TACC2 TAF13 TAF7 TAOK2 TAPBP TARBP1 TASOR TBL1X TCEAL9 TCN2 TDRP TEAD1 TENM1 TENT5A TESK1 THOC7 TIPRL TLE1 TM7SF2 TMBIM1 TMED7 TMEM130 TMEM147 TMEM175 TMEM181 TMEM183A TMEM219 TMEM54 TMEM59 TMOD2 TMPRSS6 TNIK TNKS TNRC6B TOB1 TOLLIP TOMM5 TOMM7 TOMM70 TOR1A TP53INP1 TPD52 TPD52L2 TPGS1 TRAPPC5 TRIM27 TRIM8 TRIO TRRAP TSC22D1 TSG101 TSHZ1 TSHZ2 TSPYL1 TSPYL4 TSTD1 TTC14 TTC17 TTC7B TTYH3 TUBGCP2 TUBGCP6 TXNDC17 TXNIP TXNRD1 UBA52 UBAP2L UBE2B UBE2O UBE2Q2 UBE2QL1 UBE2V1 UBE3A UBXN1 UCHL1 UCP2 UGDH UHMK1 UNC119B UNC50 UNC5A UQCRB USF2 USO1 USP14 USP48 UTP23 VAC14 VAMP8 VAPB VEZF1 VGF VMA22 VMP1 VPS13B VPS25 VPS39 VPS52 VPS54 VWA1 VWA5B2 WASHC4 WBP1 WDR13 WDR59 WNT4 XIAP XKR6 XPR1 YIPF4 YPEL2 YTHDF2 YTHDF3 YWHAG ZBED1 ZBTB10 ZBTB2 ZBTB33 ZDHHC20 ZFP36 ZFP36L2 ZFR ZMAT2 ZMYND8 ZNF121 ZNF146 ZNF24 ZNF362 ZNF428 ZNF592 ZNF618 ZNF625 ZNF644 ZNF664 ZNHIT1 ZSWIM8
